Gene lists read by software from the paper's tables and supplementary files (Rummagene). Names were converted to human gene symbols, whatever the organism studied; row order is not kept.

Genes (15): CCNE1, CD83, EMC6, FAT1, GANAB, GAPDH, KIF2C, MCM2, MCM5, MYBL2, PERP, SPC24, SUV39H1, TPM4, UHRF1
Column: fonc-12-870055.nxml--Gene; Table_1.xlsx-Fig6F-PCR-Unnamed_22
Caption: was performed using SYBR Premix Ex Taq (Takara, Dalian, China) with primers listed in **Table 1**  The primers for qRT-PCR in the current studyGAPDHFAT1MCM2MCM5CCNE1CD83SPC24MYBL2KIF2CSUV39H1UHRF1PERPTPM4GANABEMC6

Genes (14): CCNE1, CD83, EMC6, FAT1, GANAB, KIF2C, MCM2, MCM5, MYBL2, PERP, SPC24, SUV39H1, TPM4, UHRF1
Column: Table_1.xlsx-Fig6F-PCR-HN6
Caption: Click here for additional data file

Genes (463): AATF, ACSL4, ADORA2A, ADORA2B, ADRB1, AGL, AK7, AK8, AKAP12, AKAP19, ALDH1A3, ANKDD1B, ANXA8, ANXA8L1, APH1B, APOBEC3B, APOBEC3G, APPL2, ARHGAP21, ARHGAP30, ARHGAP44, ARID3A, ARID3B, ARRDC3, ASB9, ASF1B, ATAD2B, ATF3, AUH, BAHCC1, BCL2L12, BHLHE40, BICD2, C1QTNF2, C20orf144, C3orf52, CALML5, CAMK4, CASP2, CASP7, CCDC146, CCDC17, CCN1, CCNB1, CCNE1, CD163L1, CD72, CD83, CDC25B, CDC45, CDCA3, CDCA4, CDKN2B, CEP83, CFHR3, CHAF1A, CHST14, CHSY1, CIT, CLDN16, CLHC1, CLTRN, CNTNAP2, COL5A2, CPSF4, CREB5, CRYAB, DAAM1, DBF4B, DBT, DCP2, DDHD1, DDX39A, DENND5A, DENR, DHRS2, DHRS7B, DHX15, DIO2, DLEU7, DNAI3, DNAI4, DNAJB4, DOP1A, DRC2, DSC2, DSG3, DZIP3, E2F1, E2F2, EBI3, EBLN2, EDEM3, EDIL3, EEIG2, EFCAB13, EMC6, ERFE, ESPL1, ETAA1, ETFRF1, FA2H, FAAP24, FADS1, FAM133A, FAM135A, FAM222B, FAM25A, FAM3C, FAM86B2, FAT1, FBXO15, FBXO4, FCGR1A, FCMR, FEN1, FGF14, FGF19, FGFBP1, FKBP9, FLACC1, FLI1, FMN1, FNBP1L, FNDC3A, FOXM1, FRK, FRMD3, FSD1L, FSTL5, G3BP2, GABPB2, GAL, GAL3ST4, GALNT10, GALNT5, GANAB, GATA4, GCSAM, GFPT2, GIT1, GJB6, GLT8D2, GNG13, GNRH1, GOLGA2, GPLD1, GPR176, GSDMA, GTF2F1, GTF2IRD2, H2AZ1, H2BC18, H2BC5, H3C13, H3C6, H4C15, H4C5, H4C8, HABP4, HASPIN, HAUS8, HCAR3, HES7, HEY1, HIPK2, HJURP, HNMT, HPCAL4, HR, IBTK, IDH2, IGSF10, IL12RB1, IL1A, IL1B, IL2RG, INTS14, IRF1, ITGA10, JAM3, JMY, KCNG1, KHK, KIAA1549, KIDINS220, KIF18B, KIF2C, KIFC1, KLF11, KLHDC10, KPNA7, KRT78, KSR2, LAMA4, LCA5, LCN10, LCN12, LCOR, LEPR, LHX2, LIG1, LILRB3, LIPH, LPP, LRIG1, LRRC39, LSMEM1, MACC1, MAML3, MAMLD1, MAP1A, MAP1B, MAP2K6, MAPK6, MATN3, MBOAT1, MCM2, MCM4, MCM5, MCM6, MCUB, MED15, MEI1, MESD, MESP1, MEX3A, MEX3C, MFN1, MICAL2, MLXIPL, MPG, MPHOSPH10, MPL, MRFAP1, MRGPRX3, MTM1, MXD4, MYBL2, MYH11, MYOM1, MYSM1, N4BP2L1, NABP1, NAPB, NCALD, NCAM2, NCF4, NEGR1, NEK1, NEK10, NES, NEXN, NFIX, NIPSNAP3B, NKAIN4, NOLC1, NPR3, NPW, NRG4, NTN4, OGFR, OR2B6, P2RY6, PALM3, PANX2, PAPOLG, PCDHGA10, PCDHGB7, PDE4C, PERP, PGM2L1, PHF19, PIK3C2G, PIMREG, PIP5K1C, PKD1L3, PLCH1, PLK1, POTEF, POU5F1, PPFIA3, PPIL1, PRDM9, PRKG2, PRMT6, PRR11, PRR14L, PRR9, PSD3, PTPN13, RAB30, RACGAP1, RAD51, RBAK, RBM20, RELB, RGPD1, RGS19, RIBC2, RNF150, RNF166, ROBO4, ROS1, RPGR, RUNX3, S100A8, S1PR1, SACK1D, SAP30L, SBSN, SCAND3, SCEL, SCG5, SDC4, SDR16C5, SEC31B, SERPINA1, SERPINB2, SERPINI1, SHISA2, SHLD2, SHROOM2, SHTN1, SLC10A5, SLC13A3, SLC16A12, SLC16A14, SLC22A14, SLC29A4, SLC46A2, SMARCA1, SNAP29, SNAPC1, SNCAIP, SNX4, SOWAHA, SPAG5, SPATC1, SPC24, SPDYA, SPOCK2, SPRR2D, STARD8, STAT5A, STEAP4, STK31, STX11, STX12, SUV39H1, SYDE1, SYTL2, TCEA3, TCF19, TEDC1, TIMELESS, TLK2, TMEM151A, TMEM243, TMEM45A, TNFRSF1B, TNIP3, TP73, TPM4, TRAF1, TRAIP, TRMT10A, TRMT13, TTC14, TTC28, TTC33, TTC36, TUBB4A, TULP3, UBD, UBE3A, UHRF1, UNC13A, UNC5CL, USO1, USP13, USP6, VAX2, VGF, VWA5A, VWDE, WBP1L, WBP4, WDR62, WDR76, WNT10B, WNT16, XYLB, XYLT1, YOD1, ZBTB33, ZC3H6, ZFC3H1, ZIC2, ZKSCAN1, ZNF112, ZNF12, ZNF121, ZNF138, ZNF160, ZNF17, ZNF181, ZNF182, ZNF184, ZNF221, ZNF227, ZNF235, ZNF248, ZNF260, ZNF267, ZNF284, ZNF302, ZNF33B, ZNF354A, ZNF354B, ZNF37A, ZNF395, ZNF426, ZNF429, ZNF440, ZNF468, ZNF484, ZNF485, ZNF506, ZNF564, ZNF585B, ZNF594, ZNF605, ZNF606, ZNF615, ZNF616, ZNF624, ZNF626, ZNF627, ZNF664, ZNF678, ZNF680, ZNF727, ZNF737, ZNF765, ZNF766, ZNF774, ZNF790, ZNF791, ZNF808, ZNF813, ZNF816, ZNF84, ZNF845, ZNF860, ZNF875, ZNF883, ZNF91, ZP4, ZSCAN23, ZSCAN29, ZUP1, ZW10
Column: Table_1.xlsx-Fig7-PPI-input-gene-CDK14
Caption: Click here for additional data file

Genes (464): AATF, ACSL4, ADORA2A, ADORA2B, ADRB1, AGL, AK7, AK8, AKAP12, AKAP19, ALDH1A3, ANKDD1B, ANXA8, ANXA8L1, APH1B, APOBEC3B, APOBEC3G, APPL2, ARHGAP21, ARHGAP30, ARHGAP44, ARID3A, ARID3B, ARRDC3, ASB9, ASF1B, ATAD2B, ATF3, AUH, BAHCC1, BCL2L12, BHLHE40, BICD2, C1QTNF2, C20orf144, C3orf52, CALML5, CAMK4, CASP2, CASP7, CCDC146, CCDC17, CCN1, CCNB1, CCNE1, CD163L1, CD72, CD83, CDC25B, CDC45, CDCA3, CDCA4, CDK14, CDKN2B, CEP83, CFHR3, CHAF1A, CHST14, CHSY1, CIT, CLDN16, CLHC1, CLTRN, CNTNAP2, COL5A2, CPSF4, CREB5, CRYAB, DAAM1, DBF4B, DBT, DCP2, DDHD1, DDX39A, DENND5A, DENR, DHRS2, DHRS7B, DHX15, DIO2, DLEU7, DNAI3, DNAI4, DNAJB4, DOP1A, DRC2, DSC2, DSG3, DZIP3, E2F1, E2F2, EBI3, EBLN2, EDEM3, EDIL3, EEIG2, EFCAB13, EMC6, ERFE, ESPL1, ETAA1, ETFRF1, FA2H, FAAP24, FADS1, FAM133A, FAM135A, FAM222B, FAM25A, FAM3C, FAM86B2, FAT1, FBXO15, FBXO4, FCGR1A, FCMR, FEN1, FGF14, FGF19, FGFBP1, FKBP9, FLACC1, FLI1, FMN1, FNBP1L, FNDC3A, FOXM1, FRK, FRMD3, FSD1L, FSTL5, G3BP2, GABPB2, GAL, GAL3ST4, GALNT10, GALNT5, GANAB, GATA4, GCSAM, GFPT2, GIT1, GJB6, GLT8D2, GNG13, GNRH1, GOLGA2, GPLD1, GPR176, GSDMA, GTF2F1, GTF2IRD2, H2AZ1, H2BC18, H2BC5, H3C13, H3C6, H4C15, H4C5, H4C8, HABP4, HASPIN, HAUS8, HCAR3, HES7, HEY1, HIPK2, HJURP, HNMT, HPCAL4, HR, IBTK, IDH2, IGSF10, IL12RB1, IL1A, IL1B, IL2RG, INTS14, IRF1, ITGA10, JAM3, JMY, KCNG1, KHK, KIAA1549, KIDINS220, KIF18B, KIF2C, KIFC1, KLF11, KLHDC10, KPNA7, KRT78, KSR2, LAMA4, LCA5, LCN10, LCN12, LCOR, LEPR, LHX2, LIG1, LILRB3, LIPH, LPP, LRIG1, LRRC39, LSMEM1, MACC1, MAML3, MAMLD1, MAP1A, MAP1B, MAP2K6, MAPK6, MATN3, MBOAT1, MCM2, MCM4, MCM5, MCM6, MCUB, MED15, MEI1, MESD, MESP1, MEX3A, MEX3C, MFN1, MICAL2, MLXIPL, MPG, MPHOSPH10, MPL, MRFAP1, MRGPRX3, MTM1, MXD4, MYBL2, MYH11, MYOM1, MYSM1, N4BP2L1, NABP1, NAPB, NCALD, NCAM2, NCF4, NEGR1, NEK1, NEK10, NES, NEXN, NFIX, NIPSNAP3B, NKAIN4, NOLC1, NPR3, NPW, NRG4, NTN4, OGFR, OR2B6, P2RY6, PALM3, PANX2, PAPOLG, PCDHGA10, PCDHGB7, PDE4C, PERP, PGM2L1, PHF19, PIK3C2G, PIMREG, PIP5K1C, PKD1L3, PLCH1, PLK1, POTEF, POU5F1, PPFIA3, PPIL1, PRDM9, PRKG2, PRMT6, PRR11, PRR14L, PRR9, PSD3, PTPN13, RAB30, RACGAP1, RAD51, RBAK, RBM20, RELB, RGPD1, RGS19, RIBC2, RNF150, RNF166, ROBO4, ROS1, RPGR, RUNX3, S100A8, S1PR1, SACK1D, SAP30L, SBSN, SCAND3, SCEL, SCG5, SDC4, SDR16C5, SEC31B, SERPINA1, SERPINB2, SERPINI1, SHISA2, SHLD2, SHROOM2, SHTN1, SLC10A5, SLC13A3, SLC16A12, SLC16A14, SLC22A14, SLC29A4, SLC46A2, SMARCA1, SNAP29, SNAPC1, SNCAIP, SNX4, SOWAHA, SPAG5, SPATC1, SPC24, SPDYA, SPOCK2, SPRR2D, STARD8, STAT5A, STEAP4, STK31, STX11, STX12, SUV39H1, SYDE1, SYTL2, TAC4, TCEA3, TCF19, TEDC1, TIMELESS, TLK2, TMEM151A, TMEM243, TMEM45A, TNFRSF1B, TNIP3, TP73, TPM4, TRAF1, TRAIP, TRMT10A, TRMT13, TTC14, TTC28, TTC33, TTC36, TUBB4A, TULP3, UBD, UBE3A, UHRF1, UNC13A, UNC5CL, USO1, USP13, USP6, VAX2, VGF, VWA5A, VWDE, WBP1L, WBP4, WDR62, WDR76, WNT10B, WNT16, XYLB, XYLT1, YOD1, ZBTB33, ZC3H6, ZFC3H1, ZIC2, ZKSCAN1, ZNF112, ZNF12, ZNF121, ZNF138, ZNF160, ZNF17, ZNF181, ZNF182, ZNF184, ZNF221, ZNF227, ZNF235, ZNF248, ZNF260, ZNF267, ZNF284, ZNF302, ZNF33B, ZNF354A, ZNF354B, ZNF37A, ZNF395, ZNF426, ZNF429, ZNF440, ZNF468, ZNF484, ZNF485, ZNF506, ZNF564, ZNF585B, ZNF594, ZNF605, ZNF606, ZNF615, ZNF616, ZNF624, ZNF626, ZNF627, ZNF664, ZNF678, ZNF680, ZNF727, ZNF737, ZNF765, ZNF766, ZNF774, ZNF790, ZNF791, ZNF808, ZNF813, ZNF816, ZNF84, ZNF845, ZNF860, ZNF875, ZNF91, ZP4, ZSCAN23, ZSCAN29, ZUP1, ZW10
Column: Table_1.xlsx-Fig7-string-node-degrees-node
Caption: Click here for additional data file

Genes (332): AATF, ACSL4, ADORA2A, ADORA2B, ADRB1, AGL, AK7, AK8, AKAP12, ALDH1A3, ANXA8, APH1B, ARHGAP30, ARHGAP44, ARID3A, ARID3B, ASF1B, ATAD2B, ATF3, AUH, BCL2L12, BHLHE40, BICD2, C1QTNF2, C3orf52, CALML5, CAMK4, CASP2, CASP7, CCDC146, CCN1, CCNB1, CCNE1, CD72, CD83, CDC25B, CDC45, CDCA3, CDCA4, CDK14, CDKN2B, CEP83, CHAF1A, CHST14, CHSY1, CIT, CLHC1, CNTNAP2, COL5A2, CPSF4, CREB5, CRYAB, DAAM1, DBF4B, DBT, DDHD1, DDX39A, DENR, DHRS2, DHRS7B, DHX15, DIO2, DLEU7, DNAI3, DNAI4, DNAJB4, DOP1A, DRC2, DSC2, DSG3, DZIP3, E2F1, E2F2, EBI3, EDEM3, EFCAB13, ERFE, ESPL1, ETAA1, FA2H, FAAP24, FADS1, FAM135A, FAM25A, FAM3C, FAT1, FBXO15, FBXO4, FCGR1A, FCMR, FEN1, FGF14, FGF19, FGFBP1, FKBP9, FLI1, FMN1, FNBP1L, FNDC3A, FOXM1, FRMD3, FSD1L, G3BP2, GAL, GAL3ST4, GALNT10, GALNT5, GANAB, GATA4, GCSAM, GIT1, GJB6, GLT8D2, GNG13, GNRH1, GOLGA2, GPR176, GSDMA, GTF2F1, H2AZ1, H2BC18, H2BC5, H3C13, H3C6, H4C15, H4C5, H4C8, HABP4, HASPIN, HCAR3, HEY1, HIPK2, HJURP, HNMT, HPCAL4, IBTK, IDH2, IGSF10, IL12RB1, IL1A, IL1B, IL2RG, INTS14, IRF1, ITGA10, JAM3, JMY, KHK, KIAA1549, KIF18B, KIF2C, KIFC1, KLF11, KPNA7, KSR2, LAMA4, LCA5, LCN10, LCN12, LCOR, LEPR, LHX2, LIG1, LILRB3, LIPH, LRIG1, LRRC39, MAML3, MAMLD1, MAP1A, MAP1B, MAPK6, MCM2, MCM4, MCM5, MCM6, MED15, MEI1, MESP1, MEX3A, MFN1, MICAL2, MLXIPL, MPG, MPHOSPH10, MPL, MRGPRX3, MTM1, MXD4, MYBL2, MYH11, MYOM1, MYSM1, N4BP2L1, NABP1, NAPB, NCALD, NCAM2, NCF4, NEGR1, NEK1, NEK10, NES, NEXN, NIPSNAP3B, NOLC1, NPR3, NPW, NRG4, NTN4, OR2B6, P2RY6, PANX2, PAPOLG, PDE4C, PERP, PGM2L1, PHF19, PIK3C2G, PIMREG, PIP5K1C, PLCH1, PLK1, POTEF, POU5F1, PPFIA3, PPIL1, PRDM9, PRKG2, PRMT6, PRR11, PSD3, PTPN13, RAB30, RACGAP1, RAD51, RBAK, RBM20, RELB, RGPD1, ROBO4, ROS1, RPGR, RUNX3, S100A8, S1PR1, SACK1D, SAP30L, SBSN, SCEL, SCG5, SDC4, SDR16C5, SEC31B, SERPINA1, SERPINB2, SERPINI1, SHISA2, SHTN1, SLC16A12, SLC16A14, SLC22A14, SLC29A4, SLC46A2, SMARCA1, SNAP29, SNAPC1, SNX4, SPAG5, SPC24, SPDYA, SPOCK2, STARD8, STAT5A, STX11, STX12, SUV39H1, TAC4, TCEA3, TCF19, TIMELESS, TLK2, TMEM151A, TNFRSF1B, TP73, TPM4, TRAF1, TRAIP, TRMT10A, TRMT13, TTC14, TTC33, TUBB4A, UBD, UBE3A, UHRF1, UNC13A, USO1, USP13, USP6, VAX2, VGF, VWDE, WBP1L, WBP4, WDR62, WDR76, WNT10B, WNT16, XYLB, XYLT1, YOD1, ZBTB33, ZC3H6, ZFC3H1, ZIC2, ZNF12, ZNF121, ZNF260, ZNF395, ZNF426, ZNF429, ZNF605, ZNF627, ZNF664, ZNF680, ZNF727, ZNF791, ZP4, ZSCAN29, ZUP1, ZW10
Column: Table_1.xlsx-Fig7-string-interactions-node1; Table_1.xlsx-Fig7-string-interactions-node2
Caption: Click here for additional data file

Paper: PMC9130556
